Paper: PMC10759377
Gene lists read by software from the paper's tables and supplementary files (Rummagene). Names were converted to human gene symbols, whatever the organism studied; row order is not kept.

Column: 40478_2023_1696_MOESM1_ESM.xlsx-Supplementary_Table_1-Supplementary_Table_1_APPDup_vs_NDC_Expression_of_Neuronal_iPSC_and_Glial_Markers_in_Neurons
Caption: We used RNA-seq to identify transcriptomic changes between iPSCs and 2**1**  Additional file 1: Supplementary Table 1. APPDup vs NDC Expression of Neuronal, iPSC, and Glial Markers in Neurons. Supplementary Table 2. APPDup Neurons, Neuronal markers, EP300 KD vs CTRL. Supplementary Table 3. APPDup Neurons, Neuronal markers, CBP vs CTRL. Supplementary Table 4. NDC Neurons, Neuronal markers, EP300 KD vs CTRL. Supplementary Table 5. NDC Neurons, Neuronal markers, CBP KD vs CTRL
Genes (35): AIF1, APP, CD40, CD68, CNMD, CX3CR1, DCX, DLG4, FOXD3, GFAP, ITGAM, LIN28A, MAP2, MAPT, MBP, MPZ, NANOG, NCAM1, NCAM2, NEFL, OLIG1, OLIG2, OLIG3, POU5F1, RBFOX1, SLC17A6, SLC17A7, SLC1A3, SOX10, SOX2, STMN2, SYN1, SYP, TMEM119, TREM2

Column: 40478_2023_1696_MOESM1_ESM.xlsx-Supplementary_Table_2-Supplementary_Table_2_APPDup_Neurons_Neuronal_markers_EP300_KD_vs_CTRL; 40478_2023_1696_MOESM1_ESM.xlsx-Supplementary_Table_3-Supplementary_Table_3_APPDup_Neurons_Neuronal_markers_CBP_vs_CTRL; 40478_2023_1696_MOESM1_ESM.xlsx-Supplementary_Table_4-Supplementary_Table_4_NDC_Neurons_Neuronal_markers_EP300_KD_vs_CTRL; 40478_2023_1696_MOESM1_ESM.xlsx-Supplementary_Table_5-Supplementary_Table_5_NDC_Neurons_Neuronal_markers_CBP_KD_vs_CTRL
Genes (13): DCX, DLG4, MAP2, MAPT, NCAM1, NCAM2, NEFL, RBFOX1, SLC17A6, SLC17A7, STMN2, SYN1, SYP
